Paper: PMC7873862
Source: Rummagene, which extracts columns of genes from supplementary tables. Genes are given as human symbols even where the study used another organism, and not in the table's order.

Column: fbioe-08-612832.nxml--Human_best_hit
Caption: are distinct from the mitochondrial or peroxisomal fatty acid beta-oxidation enzymes (Figure 5 and **Table 3**)  Genes involved in fatty acid beta-oxidation and NAD biosynthesisACADSACADMECHS1HADHACAA2ACSL1ACOX1HSD17ACAA1IDO1KYAT3KMOKYNUHAAOQPRT
Genes (14): ACAA1, ACAA2, ACADM, ACADS, ACOX1, ACSL1, ECHS1, HAAO, HADH, IDO1, KMO, KYAT3, KYNU, QPRT

Column: Table_1.XLSX-Genome_Annotation-Human_Orthologs
Caption: them. We divided the process in multiple notebooks for each stage of reconstruction process (**Supplementary File 1**)  Jupyter notebooks for metabolic network model development and multi-omics data analysis  Click here for additional data file
Genes (1838): AACS, AADAT, AAK1, AAMP, AAR2, AASDHPPT, AATF, ABAT, ABCB10, ABCB6, ABCB7, ABCE1, ABCF2, ABCF3, ABHD11, ABHD12, ABHD13, ABRACL, ABT1, ACAA1, ACAA2, ACADM, ACADSB, ACAT1, ACBD6, ACLY, ACMSD, ACOT13, ACOT8, ACOT9, ACP1, ACP6, ACP7, ACTR2, ACTR5, ACTR6, ACTR8, ADA, ADAT2, ADAT3, ADCK1, ADCK2, ADCK5, ADH5, ADHFE1, ADI1, ADK, ADSL, AFG1L, AFG2A, AFG3L2, AGMAT, AGXT, AGXT2, AHCY, AHSA1, AIFM2, AIFM3, AK2, AK6, AKR1A1, AKTIP, ALAD, ALDH18A1, ALDH4A1, ALDH5A1, ALDH6A1, ALDH7A1, ALG1, ALG11, ALG12, ALG13, ALG14, ALG2, ALG3, ALG5, ALG6, ALG8, ALKBH1, ALKBH2, ALKBH6, ALKBH8, ALLC, AMACR, AMD1, ANAPC1, ANAPC10, ANAPC11, ANAPC2, ANKZF1, ANO10, AP2M1, AP2S1, AP3D1, APEH, APEX1, APEX2, APIP, APRT, APTX, ARCN1, ARF1, ARF6, ARFGAP1, ARFRP1, ARHGAP1, ARL1, ARL2, ARMC8, ARMH3, ARPC2, ARPC3, ARPC4, ARPC5, ASH1L, ASH2L, ASL, ASMTL, ASNS, ASNSD1, ASPG, ASS1, ATAD1, ATE1, ATG12, ATG3, ATG7, ATIC, ATOX1, ATP13A1, ATP23, ATP5F1A, ATP5F1B, ATP5F1C, ATP5F1D, ATP5PO, ATP6V0B, ATP6V0C, ATP6V1A, ATP6V1C1, ATP6V1D, ATP6V1E1, ATP6V1F, ATP6V1G1, ATP6V1H, ATPAF1, ATPAF2, ATR, ATXN3, AVL9, B3GAT3, BCAS2, BCAT1, BCCIP, BCKDHB, BCKDK, BCS1L, BDH2, BECN1, BLM, BLMH, BMS1, BOLA1, BOLA3, BOP1, BRAP, BRF1, BRIX1, BTAF1, BUB1, BUB3, BUD13, BUD23, BUD31, BYSL, C1D, C2orf76, C9orf78, CACTIN, CAMK4, CAPN7, CAPZB, CARNMT1, CASD1, CAT, CCDC12, CCDC174, CCDC25, CCNB1IP1, CCNB2, CCNC, CCNH, CCNK, CCNL2, CCT2, CCT3, CCT4, CCT5, CCT7, CCT8, CDA, CDC123, CDC16, CDC20, CDC23, CDC27, CDC40, CDC42, CDC45, CDC5L, CDC7, CDIPT, CDK5, CDK7, CDK9, CEBPZ, CENPE, CENPI, CES4A, CHAC2, CHAF1B, CHCHD2, CHCHD4, CHDH, CHEK1, CHEK2, CHKB, CHMP1A, CHMP2A, CHMP4B, CHMP5, CHMP6, CHORDC1, CHTF18, CIAO1, CIAO2B, CIAO3, CKAP5, CLP1, CLPP, CLPTM1, CLPX, CLUH, CLYBL, CMBL, CMSS1, CNOT1, CNOT2, CNOT3, CNOT9, COA5, COASY, COG2, COG3, COG4, COG5, COG6, COG7, COG8, COMTD1, COPA, COPB1, COPB2, COPE, COPS2, COPS3, COPS4, COPS5, COPS6, COQ3, COQ4, COQ5, COQ6, COQ7, COTL1, COX10, COX11, COX15, COX19, COX5A, COX5B, COXFA4L2, CPOX, CPSF1, CPSF2, CPSF3, CPSF4, CPT2, CRAT, CRCP, CRIPT, CRLS1, CRNKL1, CRYM, CS, CSE1L, CSTF3, CTDNEP1, CTDP1, CTH, CTNNBL1, CTNS, CTR9, CTU1, CUL1, CUL3, CUX1, CWC15, CWC22, CWC25, CWC27, CWF19L1, CWF19L2, CWH43, CYB5R4, CYC1, CYCS, CYP51A1, CZIB, D2HGDH, DAD1, DARS1, DBNL, DBR1, DBT, DCAF11, DCAF13, DCAF5, DCAF6, DCAF7, DCAKD, DCLRE1A, DCP2, DCPH1, DCPS, DCTN1, DCTN4, DCTN5, DCTN6, DDB1, DDO, DDOST, DDX10, DDX11, DDX18, DDX23, DDX24, DDX27, DDX31, DDX41, DDX46, DDX47, DDX49, DDX51, DDX52, DDX54, DDX55, DDX56, DDX6, DENR, DERL2, DESI1, DGLUCY, DHDDS, DHDH, DHODH, DHPS, DHRS11, DHX37, DHX9, DIAPH3, DICER1, DIMT1, DIS3L2, DKC1, DLAT, DLD, DLST, DMAP1, DMC1, DMTF1, DNA2, DNAJA3, DNAJC1, DNAJC11, DNAJC17, DNAJC2, DNAJC21, DNAJC3, DNAJC7, DNAJC8, DNAJC9, DNLZ, DNM1L, DNPEP, DNTTIP2, DOHH, DOT1L, DPAGT1, DPH1, DPH2, DPH3, DPH5, DPH6, DPH7, DPM1, DPM2, DPP3, DR1, DRAP1, DRG1, DRG2, DTD1, DTL, DTYMK, DUS1L, DUS2, DUS3L, DUS4L, DUT, DXO, EARS2, EBNA1BP2, EBPL, ECD, ECH1, ECHS1, ECI2, EDF1, EEF1AKMT1, EEF1B2, EEF1G, EFL1, EIF2A, EIF2AK4, EIF2B1, EIF2B2, EIF2B3, EIF2B4, EIF2B5, EIF2D, EIF2S1, EIF2S2, EIF3A, EIF3B, EIF3D, EIF3E, EIF3G, EIF3H, EIF3I, EIF3K, EIF3L, EIF3M, EIF4E2, EIF5, EIF5B, EIF6, ELAC1, ELAC2, ELOC, ELOF1, ELOVL2, ELP1, ELP2, ELP3, ELP4, EMC3, EMC4, EMG1, ENDOV, ENGASE, ENOSF1, EPHX1, EPRS1, ERCC1, ERCC2, ERCC3, ERCC4, ERCC5, ERCC6L2, ERG28, ERGIC2, ERGIC3, ERI1, ERMP1, ESD, ESF1, ESS2, ETF1, ETFA, ETFB, ETFDH, ETHE1, EXO1, EXOC1, EXOC2, EXOC3, EXOC4, EXOC5, EXOC8, EXOSC1, EXOSC10, EXOSC2, EXOSC3, EXOSC4, EXOSC5, EXOSC6, EXOSC8, EXOSC9, FA2H, FAABTP, FAAH, FAF2, FAH, FAHD1, FAM32A, FAN1, FANCM, FARS2, FARSA, FARSB, FBXO21, FBXO9, FBXW7, FCF1, FDFT1, FDPS, FDXR, FEN1, FGGY, FH, FHIT, FIG4, FKBP2, FLAD1, FNTA, FPGS, FRA10AC1, FTSJ1, FTSJ3, FXN, FYRD1, FZR1, G6PD, GALE, GALK2, GALM, GALT, GAPDH, GAR1, GART, GATB, GBE1, GBF1, GCDH, GCFC2, GCH1, GCLC, GCN1, GCNA, GCSH, GDA, GET4, GFER, GFM1, GFUS, GGPS1, GHITM, GID4, GID8, GINS1, GINS2, GINS4, GLDC, GLO1, GLRX2, GLRX3, GLRX5, GLUL, GMDS, GMPPA, GMPPB, GMPS, GNB1L, GNL1, GNL2, GNL3L, GNPNAT1, GOLT1A, GORASP2, GOSR1, GOT1, GOT2, GPAA1, GPATCH1, GPD2, GPHN, GPI, GPN1, GPN2, GPN3, GPS1, GRHPR, GRPEL1, GRWD1, GSS, GSTK1, GSTO1, GSTP1, GTF2A2, GTF2B, GTF2E1, GTF2F2, GTF2H3, GTF2H4, GTF3A, GTF3C3, GTF3C5, GTPBP1, GTPBP3, GTPBP4, GUF1, HAAO, HADH, HAGH, HAL, HAO1, HAT1, HBS1L, HCCS, HDDC2, HDDC3, HDHD2, HDHD3, HDHD5, HDLBP, HEATR1, HECTD2, HELLS, HEMK2, HFM1, HGD, HGH1, HIBADH, HIBCH, HID1, HIGD2A, HIKESHI, HINT3, HIRA, HLCS, HLTF, HM13, HMBS, HMCES, HMGCR, HOGA1, HORMAD1, HSCB, HSD17B10, HSD17B12, HSD17B14, HSD17B4, HSDL2, HSF2, HSPD1, HSPE1, HTATIP2, HTATSF1, HUS1, HUWE1, HYOU1, IAH1, IARS1, IARS2, IBA57, ICMT, IDE, IDH3A, IDI1, IDNK, IGBP1, IGHMBP2, IMMP1L, IMMP2L, IMP3, IMP4, IMPA1, IMPACT, INO80, INO80C, INPP5F, IPO11, IPO13, IPO4, IPO9, IPPK, ISCA1, ISCA2, ISCU, IST1, ISYNA1, ITFG1, ITPA, IVD, IWS1, JMJD4, JMJD6, JMJD7, KARS1, KAT7, KDELR2, KDM8, KDSR, KHDC4, KIF11, KIF18A, KIN, KLHDC3, KLHDC4, KMO, KPNB1, KRI1, KRR1, KTI12, KYNU, L2HGDH, LACTB2, LAP3, LARS1, LCLAT1, LCMT1, LDAH, LDHD, LENG8, LEO1, LEPROTL1, LETM1, LGSN, LIAS, LIG1, LIG4, LIPT1, LIPT2, LNPK, LONP1, LONP2, LSG1, LSM1, LSM2, LSM3, LSM4, LSM5, LSM6, LSM7, LSM8, LSS, LTA4H, LTO1, LTV1, MAD1L1, MAD2L1, MAD2L2, MAEA, MAF1, MAGT1, MAK16, MAN1B1, MAN2C1, MANBA, MAP2K5, MAPK7, MARS2, MAT2B, MBTPS2, MCAT, MCCC1, MCCC2, MCM2, MCM3, MCM4, MCM5, MCM6, MCM7, MCMBP, MCTS1, MDH2, MDN1, MEAF6, MECR, MED31, MED6, MEMO1, MEPCE, METAP1, METAP2, METTL1, METTL13, METTL14, METTL16, METTL17, METTL18, METTL26, METTL3, METTL4, METTL5, MFAP1, MFSD1, MGAT3, MGLL, MGST3, MICOS10, MINDY1, MIOS, MIPEP, MKLN1, MLH1, MLH3, MLST8, MMS19, MNAT1, MND1, MOCOS, MOCS1, MOCS2, MOCS3, MOGS, MON1A, MON2, MORF4L1, MOV10, MPC2, MPDU1, MPI, MPST, MPV17, MRE11, MRI1, MRM2, MRPL11, MRPL12, MRPL13, MRPL15, MRPL17, MRPL2, MRPL27, MRPL3, MRPL4, MRPL43, MRPL46, MRPL58, MRPS12, MRPS14, MRPS2, MRPS5, MRPS9, MRS2, MRTO4, MSH2, MSH3, MSH4, MSH6, MSMO1, MSRA, MTAP, MTFMT, MTFP1, MTG2, MTHFR, MTIF2, MTO1, MTOR, MTRF1L, MTRFR, MUS81, MUTYH, MVD, MVK, MYBBP1A, MYEF2, MYG1, NAA20, NAA25, NAA30, NAA40, NAA50, NADK, NADSYN1, NAE1, NAGS, NALCN, NAPEPLD, NARS1, NARS2, NAT10, NAT2, NAT9, NAXD, NAXE, NBAS, NCAPD2, NCAPG, NCAPH, NCBP1, NCBP2, NDC80, NDEL1, NDOR1, NDUFA12, NDUFA2, NDUFA5, NDUFA6, NDUFA8, NDUFA9, NDUFAB1, NDUFAF1, NDUFAF3, NDUFAF5, NDUFAF6, NDUFAF7, NDUFB9, NDUFS1, NDUFS2, NDUFS3, NDUFS4, NDUFS6, NDUFS7, NDUFS8, NDUFV1, NDUFV2, NEDD8, NEK2, NENF, NFS1, NFU1, NFX1, NFYB, NFYC, NHP2, NIF3L1, NIFK, NIP7, NIPA2, NIPAL2, NIPBL, NIT1, NIT2, NKAP, NLE1, NMD3, NMRAL1, NMRK2, NOB1, NOC2L, NOC3L, NOC4L, NOL10, NOL6, NOL9, NOM1, NOP10, NOP14, NOP2, NOP53, NOP56, NOP58, NOP9, NOSIP, NPEPPS, NPLOC4, NPRL2, NRDE2, NSA2, NSDHL, NSF, NSUN2, NSUN5, NTHL1, NTMT1, NUBP1, NUBP2, NUBPL, NUDC, NUDT12, NUDT15, NUDT19, NUDT21, NUDT5, NUDT7, NUP107, NUP155, NUP205, NUP62CL, NUP85, NUP93, NUP98, NUTF2, NVL, NXT1, OAT, ODC1, OGFOD1, OGG1, OGT, OLA1, OMA1, OPA3, OPLAH, ORC1, ORC2, ORC4, ORMDL3, OSGEP, OSGEPL1, OTC, OTUD6B, OVCA2, OXA1L, PA2G4, PAAF1, PAFAH1B1, PAK1IP1, PALD1, PAN2, PAN3, PANK4, PARK7, PARL, PASK, PAXIP1, PBDC1, PBLD, PC, PCBP4, PCCA, PCF11, PCID2, PCMT1, PCNA, PCSK9, PCYOX1, PCYT1B, PDCD11, PDCD5, PDCD6IP, PDHB, PDIA6, PDPK1, PDSS1, PDXK, PELO, PEMT, PEPD, PES1, PEX1, PEX10, PEX12, PEX14, PEX19, PEX2, PEX5, PEX6, PEX7, PFAS, PFDN2, PFDN4, PFDN5, PFDN6, PFN4, PGAP3, PGD, PGGHG, PGGT1B, PGLS, PGM3, PGPEP1, PGS1, PHAF1, PHB1, PHB2, PHF5A, PHGDH, PHYHD1, PI4KA, PIAS4, PIF1, PIGA, PIGB, PIGC, PIGF, PIGG, PIGK, PIGL, PIGM, PIGN, PIGO, PIGP, PIGQ, PIGS, PIGT, PIGU, PIGV, PIGW, PIGZ, PIK3C3, PIK3R4, PIKFYVE, PIN1, PIN4, PIR, PISD, PITHD1, PLAA, PLPBP, PLRG1, PM20D1, PM20D2, PMPCA, PMS2, PNKP, PNO1, PNP, PNPO, POLA1, POLA2, POLB, POLD1, POLD2, POLE, POLE2, POLG, POLH, POLK, POLL, POLR1A, POLR1B, POLR1C, POLR1D, POLR1H, POLR2C, POLR2D, POLR2E, POLR2F, POLR2G, POLR2H, POLR2I, POLR2K, POLR2L, POLR3C, POLR3F, POLR3H, POLR3K, POLRMT, POMP, POMT1, POMT2, POP1, POP4, POR, PPAT, PPCDC, PPCS, PPIB, PPID, PPIH, PPIL1, PPIL2, PPIL3, PPIL4, PPM1K, PPM1L, PPME1, PPOX, PPP1R7, PPP3R1, PPP4C, PPP5C, PPT1, PPTC7, PPWD1, PRC1, PRDX5, PRDX6, PRELID1, PRELID3B, PREP, PRIM1, PRIM2, PRKRIP1, PRKX, PRMT5, PRP4K, PRPF18, PRPF19, PRPF3, PRPF31, PRPF38A, PRPF4, PRPF6, PRPF8, PRSS16, PRUNE1, PRXL2C, PSAT1, PSMA1, PSMA3, PSMA4, PSMA5, PSMA6, PSMB1, PSMB2, PSMB3, PSMB4, PSMB6, PSMB7, PSMC1, PSMC2, PSMC3, PSMC3IP, PSMC4, PSMC5, PSMC6, PSMD1, PSMD10, PSMD11, PSMD12, PSMD13, PSMD14, PSMD2, PSMD3, PSMD4, PSMD6, PSMD7, PSMD8, PSMD9, PSME4, PSMG2, PTPA, PTPN23, PTRH2, PTS, PUDP, PUS1, PUS3, PUS7, PWP1, PXMP4, QPRT, QRSL1, RAB18, RAB7A, RABAC1, RABGEF1, RABGGTA, RABGGTB, RACK1, RAD1, RAD17, RAD18, RAD23B, RAD50, RAD51, RAD52, RAD54B, RAD54L, RAD9A, RAE1, RAN, RANBP1, RANGAP1, RANGRF, RBBP5, RBBP6, RBKS, RBM18, RBM19, RBM22, RBM28, RBM42, RBM8A, RBMX2, RBX1, RCC1, RCC1L, RCC2, RCE1, RCL1, RECQL, REEP5, RER1, REV1, REV3L, REXO1, REXO2, REXO4, RFC1, RFC2, RFC3, RFC4, RFC5, RFK, RFT1, RHEB, RIC1, RICTOR, RIDA, RINT1, RIOK1, RIOK2, RMND1, RNASEH1, RNASEH2A, RNF10, RNF14, RNF216, RNGTT, RNMT, ROMO1, RPA1, RPA2, RPF1, RPF2, RPIA, RPL10, RPL10A, RPL11, RPL12, RPL13, RPL13A, RPL14, RPL15, RPL18, RPL18A, RPL19, RPL21, RPL23, RPL23A, RPL27, RPL27A, RPL28, RPL29, RPL30, RPL31, RPL32, RPL34, RPL35A, RPL36, RPL37, RPL37A, RPL38, RPL39, RPL4, RPL5, RPL6, RPL7, RPL7A, RPL8, RPL9, RPLP0, RPLP1, RPLP2, RPN1, RPP30, RPS11, RPS12, RPS13, RPS14, RPS15, RPS15A, RPS16, RPS17, RPS18, RPS19, RPS2, RPS20, RPS21, RPS23, RPS24, RPS25, RPS26, RPS27A, RPS28, RPS29, RPS3, RPS3A, RPS5, RPS6, RPS7, RPS8, RPSA, RPTOR, RPUSD2, RRM1, RRN3, RRP12, RRP36, RRP8, RRP9, RRS1, RSL1D1, RSL24D1, RTF2, RTN4IP1, RUVBL1, RUVBL2, RWDD1, RWDD2B, SACM1L, SAE1, SAMM50, SAP18, SARAF, SART1, SART3, SBDS, SC5D, SCCPDH, SCFD1, SCP2, SCP2D1, SCPEP1, SCYL1, SCYL2, SDAD1, SDHA, SDHAF3, SDHB, SDHC, SEC11C, SEC13, SEC22B, SEC61G, SEC63, SEH1L, SELENOO, SENP1, SERGEF, SETD1A, SETD4, SETD6, SF1, SF3A1, SF3A2, SF3A3, SF3B1, SF3B2, SF3B3, SF3B4, SF3B5, SF3B6, SGPL1, SGPP2, SH3YL1, SIGMAR1, SIRT1, SIRT4, SKIC3, SKIC8, SKP1, SLC10A7, SLC25A1, SLC25A17, SLC25A20, SLC25A21, SLC25A26, SLC25A3, SLC25A32, SLC25A35, SLC25A38, SLC29A3, SLC2A12, SLC2A13, SLC2A6, SLC32A1, SLC33A1, SLC35B1, SLC35B2, SLC35C1, SLC35E1, SLC35F5, SLC35F6, SLC35G1, SLC35H1, SLC39A9, SLC3A1, SLC40A1, SLC45A2, SLC4A11, SLC66A1, SLC66A2, SLC75A1, SLC8B1, SLU7, SMARCAD1, SMC2, SMC3, SMC4, SMC5, SMC6, SMNDC1, SMPD1, SMPD2, SND1, SNF8, SNIP1, SNRNP40, SNRPA1, SNRPC, SNRPD1, SNRPD2, SNRPD3, SNRPE, SNRPF, SNRPG, SNU13, SNW1, SNX30, SNX4, SNX8, SOD2, SORD, SPCS1, SPCS3, SPHK1, SPO11, SPTLC1, SQLE, SRD5A1, SRF, SRP54, SRP68, SRP9, SRPRA, SRRM1, SRRM2, SRXN1, SSB, SSRP1, SSU72, STAMBP, STEEP1, STIP1, STK16, STOML3, STRAP, STX18, STX5, STX7, SUB1, SUCLA2, SUCLG1, SUGCT, SUGT1, SUOX, SUPT16H, SUPT3H, SUPT4H1, SUPT5H, SUPT6H, SUPV3L1, SURF1, SURF4, SVOP, SYF2, SYMPK, SYVN1, TAF10, TAF11, TAF12, TAF13, TAF2, TAF6, TAF7, TALDO1, TAMM41, TANGO2, TAPT1, TAT, TATDN1, TBC1D20, TBC1D5, TBCA, TBCB, TBCC, TBCD, TBCE, TBL3, TBP, TCERG1, TCF25, TCP1, TDG, TECR, TFIP11, TGS1, THADA, THEM4, THG1L, THNSL2, THOC1, THOC2, THOC3, THOC5, THUMPD1, THYN1, TIMM10, TIMM13, TIMM17A, TIMM22, TIMM44, TIMM50, TIMM9, TIPRL, TKFC, TLDC2, TMCO4, TMED10, TMED2, TMEM115, TMEM14A, TMEM165, TMEM167A, TMEM184C, TMEM205, TMEM208, TMEM41B, TMEM87B, TMEM97, TMLHE, TNPO3, TOMM70, TP53I3, TP53RK, TPI1, TPK1, TPR, TPRKB, TPT1, TRAPPC1, TRAPPC11, TRAPPC12, TRAPPC13, TRAPPC2L, TRAPPC3, TRAPPC4, TRAPPC5, TRAPPC6B, TRAPPC8, TRIP12, TRIP13, TRIT1, TRMT1, TRMT10A, TRMT11, TRMT112, TRMT44, TRMT5, TRMT6, TRMT61A, TRMU, TRNAU1AP, TRPT1, TRRAP, TRUB1, TSEN34, TSFM, TSN, TSNAX, TSPO, TSR1, TSR3, TTC1, TTC27, TTC4, TTF2, TTK, TUBGCP2, TUBGCP3, TUFM, TVP23B, TXN, TXN2, TXNDC5, TXNDC9, TXNL1, TXNL4A, TYMS, U2AF2, U2SURP, UBA2, UBA3, UBA52, UBE2C, UBE2G1, UBE2G2, UBE2H, UBE2I, UBE2J1, UBE2J2, UBE2K, UBE2M, UBE2N, UBE2QL1, UBE2V1, UBE3C, UBE4B, UBL5, UBLCP1, UBR7, UBXN1, UCHL3, UCHL5, UCKL1, UCP2, UFD1, UGCG, UGDH, UGP2, ULK3, UMPS, UNC50, UNG, UPF1, UPF2, UPRT, UQCR10, UQCRB, UQCRC2, UQCRFS1, URB1, URM1, UROD, UROS, USB1, USO1, USP10, USP14, USP36, USP39, USP48, USP6NL, USP7, USP8, UTP11, UTP15, UTP18, UTP20, UTP23, UTP25, UTP4, UTP6, UXS1, VAC14, VAMP4, VAPB, VBP1, VCP, VPS11, VPS16, VPS18, VPS25, VPS28, VPS29, VPS35, VPS36, VPS39, VPS41, VPS45, VPS51, VPS52, VPS53, VPS54, VPS8, VTA1, VTI1A, VWA5A, VWA8, WARS1, WARS2, WDHD1, WDR1, WDR12, WDR18, WDR24, WDR26, WDR3, WDR33, WDR36, WDR4, WDR43, WDR46, WDR48, WDR59, WDR70, WDR75, WDR76, WDR82, WDR83, WDR89, WRAP53, WRAP73, WRNIP1, XAB2, XPA, XPC, XPNPEP1, XPNPEP3, XPO1, XPOT, XPR1, XRCC3, XRCC5, XRCC6, XRN1, XRN2, YARS1, YARS2, YEATS4, YIPF1, YIPF6, YJU2, YJU2B, YKT6, YOD1, YRDC, ZC3H15, ZCCHC13, ZDHHC16, ZDHHC6, ZFAND2B, ZMAT2, ZMPSTE24, ZNF593, ZNF622, ZNF706, ZNHIT1, ZPR1, ZSWIM7

Column: Table_1.XLSX-Genome_Annotation-Human_Blast
Genes (2152): AACS, AADAT, AAK1, AAMP, AANAT, AAR2, AARS1, AARSD1, AASDH, AASS, ABAT, ABCA1, ABCB1, ABCB10, ABCB6, ABCB7, ABCC1, ABCC3, ABCD2, ABCE1, ABCF2, ABCF3, ABCG2, ABCG8, ABHD1, ABHD13, ABRACL, ABT1, ACAA1, ACAA2, ACACB, ACAD9, ACADL, ACADM, ACADS, ACAT1, ACBD6, ACCS, ACHE, ACLY, ACMSD, ACO2, ACOT1, ACOT12, ACOT8, ACOT9, ACOX1, ACP1, ACP6, ACP7, ACSF2, ACSL1, ACSL4, ACSL5, ACSM3, ACSS1, ACTG1, ACTN1, ACTR2, ACTR3, ACTR5, ACTR6, ACTR8, ADA, ADAM2, ADAT1, ADAT2, ADCK1, ADCK2, ADD1, ADH1B, ADH1C, ADH4, ADH5, ADI1, ADK, ADRM1, ADSL, AFG1L, AFG2A, AFG3L2, AGGF1, AGL, AGMAT, AGO1, AGO2, AGPAT1, AGXT, AGXT2, AHCY, AHSA1, AIFM2, AIFM3, AIMP1, AK2, AK3, AKR1B1, AKR7A3, AKR7L, AKT2, AKTIP, ALAD, ALAS2, ALDH1A1, ALDH1A3, ALDH1B1, ALDH2, ALDH3A1, ALDH9A1, ALG1, ALG10, ALG11, ALG12, ALG13, ALG14, ALG2, ALG3, ALG5, ALG6, ALG8, ALG9, ALKBH1, ALLC, ALPG, ALPL, AMACR, AMD1, AMPD2, AMPH, AMT, ANAPC2, ANO10, AOC1, AOC2, AP1G1, AP1M1, AP1S2, AP2A2, AP2B1, AP2M1, AP2S1, AP3B2, AP3D1, AP3M1, AP3S1, APEH, APEX1, APEX2, APIP, APRT, APTX, AQP1, AQP10, AQP3, AQP4, ARCN1, ARF1, ARF6, ARG1, ARIH1, ARIH2, ARL1, ARL2, ARL8B, ARMC3, ARMC8, ARPC1A, ARPC3, ARPC4, ARPC5, ARSJ, ASCC3, ASF1B, ASH2L, ASL, ASMTL, ASNS, ASNSD1, ASPG, ASS1, ATAD1, ATAD2, ATE1, ATF2, ATG12, ATG2A, ATG3, ATG4A, ATG7, ATG9A, ATIC, ATM, ATP23, ATP2A1, ATP2A2, ATP5F1B, ATP5F1C, ATP5F1D, ATP5PO, ATP7A, ATP9B, ATPAF2, ATR, ATRX, ATXN3, AUH, AURKA, AVL9, B3GAT3, BBOX1, BCAS2, BCAT1, BCAT2, BCHE, BCKDK, BCS1L, BDH2, BDP1, BECN1, BET1L, BIRC6, BLM, BLMH, BMS1, BOLA1, BOLA3, BOP1, BPTF, BRAP, BRCA2, BRD4, BRF1, BRIX1, BRPF3, BRSK1, BTAF1, BTF3, BTRC, BUB1, BUB3, BUD13, BUD31, BYSL, C1D, CAB39, CAD, CALM1, CALM2, CAMK1, CAMK1G, CAMKK2, CAND1, CANX, CAP2, CAPZB, CARS1, CASD1, CBR4, CCDC9, CCNA2, CCNB1, CCNB2, CCNC, CCNH, CCNL2, CCNT1, CCT2, CCT3, CCT4, CCT5, CCT6A, CCT7, CCT8, CD2AP, CDC16, CDC20, CDC23, CDC27, CDC40, CDC42, CDC45, CDC5L, CDC6, CDC7, CDC73, CDIPT, CDK11B, CDK13, CDK19, CDK2, CDK3, CDK5R1, CDK7, CDK9, CDS1, CEBPZ, CENPE, CERS6, CES1, CES2, CES3, CES4A, CETN3, CFL2, CHAC2, CHAF1B, CHD1, CHD2, CHDH, CHEK1, CHEK2, CHIA, CHIT1, CHKA, CHMP1A, CHMP2A, CHMP3, CHMP5, CHMP6, CHN2, CHPT1, CHTF18, CHUK, CIAO1, CIAO3, CIT, CKAP5, CKS1B, CKS2, CLCN3, CLCN4, CLCN5, CLINT1, CLK4, CLP1, CLPB, CLPP, CLPX, CLTC, CLUH, CLYBL, CMBL, CMPK1, CMSS1, CNBP, CNDP2, CNIH4, CNNM2, CNNM4, CNOT1, CNOT2, CNOT3, CNOT4, CNOT6, CNOT7, CNOT9, CNPY2, COASY, COG1, COG2, COG3, COG4, COG5, COG6, COG7, COPA, COPB1, COPB2, COPE, COPG2, COPS2, COPS3, COPS4, COPS5, COPS6, COPS7A, COPZ1, COQ2, COQ3, COQ4, COQ5, COQ6, COQ7, COQ8A, CORO7, COX10, COX11, COX15, COX17, COX19, COX5A, COX6B1, CPA2, CPOX, CPSF1, CPSF2, CPSF3, CPSF4, CPT2, CPVL, CRAT, CRIPT, CRLS1, CRY1, CRY2, CRYM, CRYZ, CSE1L, CSNK2B, CSRP1, CSTF2, CSTF3, CTBP1, CTDP1, CTH, CTNNB1, CTNS, CTPS1, CTR9, CTSA, CTSD, CTSE, CTU1, CUL1, CUL3, CUL4B, CUX1, CWC22, CWC25, CWC27, CWH43, CYB5B, CYB5D2, CYBB, CYC1, CYCS, CYP21A2, CYP3A4, CYP4F3, CYP4X1, CYP51A1, CYP8B1, D2HGDH, DAAM1, DAD1, DARS1, DAW1, DBI, DBNL, DBR1, DBT, DCAF1, DCAF5, DCAF7, DCAKD, DCP1B, DCP2, DCPH1, DCPS, DCTN1, DCTN4, DCTN5, DCTN6, DCXR, DDB1, DDC, DDHD1, DDOST, DDX11, DDX17, DDX18, DDX19B, DDX23, DDX24, DDX27, DDX31, DDX39A, DDX3Y, DDX41, DDX46, DDX47, DDX49, DDX5, DDX51, DDX52, DDX54, DDX55, DDX56, DDX6, DDX60, DECR2, DEGS2, DENR, DERL3, DESI1, DGAT1, DHDDS, DHDH, DHFR, DHODH, DHPS, DHRS11, DHRS2, DHRS4, DHRS7, DHX15, DHX16, DHX29, DHX33, DHX35, DHX36, DHX37, DHX38, DHX57, DHX8, DIMT1, DIS3, DIS3L, DKC1, DLAT, DLD, DLST, DMAP1, DMC1, DMTF1, DMWD, DMXL2, DNA2, DNAJB1, DNAJB4, DNAJC1, DNAJC3, DNAJC9, DNLZ, DNM1L, DNM3, DNMBP, DNPEP, DOCK4, DOHH, DOLK, DOT1L, DPAGT1, DPEP1, DPH1, DPH2, DPH5, DPH6, DPH7, DPM1, DPP3, DPP4, DPP9, DPYS, DR1, DRAP1, DRG1, DRG2, DTD1, DTL, DTYMK, DUS1L, DUS2, DUS3L, DUS4L, DUSP2, DUSP28, DUSP4, DUT, DYNLL2, DYRK1A, DYRK4, EARS2, EBPL, ECD, ECE2, ECH1, ECHS1, ECI1, ECI2, EDEM1, EDF1, EEF1A1, EEF1B2, EEF1G, EEF2, EFL1, EGR1, EGR3, EI24, EID3, EIF1B, EIF2A, EIF2S2, EIF3A, EIF3B, EIF3C, EIF3D, EIF3E, EIF3F, EIF3G, EIF3I, EIF3L, EIF4A3, EIF4E, EIF4G1, EIF4H, EIF5, EIF5A2, EIF5B, EIF6, ELAC1, ELAC2, ELMOD2, ELOC, ELOF1, ELP2, ELP3, EMC3, EMC4, EMC6, EMC9, EMG1, ENDOG, ENDOV, ENO2, ENPP5, ENTPD7, EP400, EPHX1, EPHX2, EPHX4, EPN2, EPRS1, ERCC1, ERCC2, ERCC3, ERCC4, ERCC5, ERCC6, ERI1, ERMP1, ERN1, ERO1B, ESCO1, ESD, ESF1, ESPL1, ESYT1, ETF1, ETFA, ETFB, ETFDH, EVI5L, EXO1, EXOC1, EXOC2, EXOC3, EXOC4, EXOC5, EXOC6, EXOC7, EXOC8, EXOSC4, EXOSC5, EXTL3, EZH1, FA2H, FAAH, FAH, FAHD1, FAHD2A, FAN1, FANCM, FARS2, FARSA, FARSB, FBP2, FBXL2, FBXO2, FBXO9, FBXW7, FCF1, FDFT1, FDPS, FDX2, FDXR, FEN1, FGD6, FGGY, FHIT, FIG4, FIS1, FKBP1A, FKBP2, FKBP5, FLAD1, FMO2, FNTA, FNTB, FOLH1, FOXJ3, FPGS, FRG1, FTSJ1, FTSJ3, FXN, FYRD1, FZR1, G3BP2, G6PD, GALE, GALK2, GALM, GALT, GANAB, GAPDH, GAR1, GART, GATA3, GATA4, GATA6, GATB, GBE1, GBF1, GCAT, GCDH, GCH1, GCLC, GCN1, GCNA, GCSH, GDA, GDE1, GDI2, GET1, GET3, GFER, GFM1, GFPT2, GFUS, GGPS1, GGT1, GHITM, GID4, GID8, GINS2, GINS4, GLDC, GLE1, GLIPR1, GLIS2, GLO1, GLRX2, GLRX3, GLRX5, GLTP, GLUD2, GLUL, GMDS, GMPPA, GMPPB, GMPS, GNAI1, GNAI2, GNAO1, GNAT3, GNB1, GNL1, GNL2, GNL3L, GNPAT, GNS, GOLT1A, GOSR1, GOSR2, GOT2, GPAA1, GPD1, GPD1L, GPD2, GPHN, GPI, GPN1, GPN2, GPN3, GPS1, GPT2, GPX4, GRHPR, GRWD1, GSK3B, GSPT1, GSR, GSTK1, GSTO1, GSTP1, GTF2B, GTF2E1, GTF2H2, GTF2H5, GTF3A, GUF1, GUK1, GYG1, GYS1, H2AJ, H2AX, H2AZ1, H3-3A, HAAO, HACD1, HACL1, HADH, HAGH, HAL, HAO1, HAO2, HARS1, HAS2, HAS3, HASPIN, HAT1, HBS1L, HCCS, HDAC1, HDAC2, HDAC3, HDAC6, HDAC7, HDAC8, HDDC2, HDDC3, HDHD2, HDHD5, HDLBP, HELLS, HEMK2, HEXB, HFM1, HGD, HGH1, HGS, HIBADH, HIBCH, HINT3, HIRA, HK1, HLCS, HLTF, HM13, HMBS, HMCES, HMGB3, HMGCL, HMGCR, HMGCS1, HOGA1, HOOK1, HPGD, HRAS, HSCB, HSDL2, HSF1, HSF2, HSF4, HSPA1B, HSPA5, HSPA8, HSPA9, HSPD1, HSPE1, HSPH1, HUS1, HUWE1, HYOU1, IAH1, IARS1, IARS2, IBA57, IBTK, ICMT, IDE, IDH2, IDH3A, IDH3G, IDI1, IDNK, IDO1, IFT74, IMMP1L, IMMP2L, IMP3, IMP4, IMPA1, IMPACT, ING1, ING4, INO80, INPP5J, IP6K3, IPO11, IPO13, IPO4, IPO7, IPO9, IPPK, IREB2, ISCA1, ISCA2, ISCU, ISOC2, IST1, ISY1, ITFG1, ITPA, ITSN1, IWS1, JMJD4, JMJD6, JMJD7, KARS1, KAT2A, KAT5, KAT7, KAT8, KCNH3, KCNH4, KCNH8, KDELR2, KDM1B, KDM2B, KDM3A, KDM3B, KDM4C, KDM5A, KDM8, KDSR, KIF11, KIF18A, KIF1B, KIF23, KIF3B, KIF5B, KIN, KLF13, KLF5, KLF8, KMO, KMT5B, KPNA1, KPNA6, KPNB1, KRI1, KRR1, KTI12, KYAT3, KYNU, LACTB2, LAP3, LARGE1, LARP1, LARS1, LAS1L, LBR, LCMT1, LDAH, LDHD, LENG8, LEO1, LETM1, LIAS, LIG1, LIG4, LIMK1, LIPA, LIPE, LIPK, LIPT1, LMAN2, LNPK, LONP1, LONP2, LPIN3, LRCH4, LSG1, LSM1, LSM14A, LSM2, LSM3, LSM4, LSM5, LSM6, LSM7, LSM8, LSS, LTA4H, LTN1, LTV1, LUC7L, LZTR1, MAEA, MAGOH, MAK, MAK16, MAN1A2, MANBA, MAP2K1, MAP3K3, MAPK1, MAPK7, MARK2, MARK3, MARS2, MAST3, MAT2A, MAT2B, MCCC1, MCCC2, MCM2, MCM3, MCM4, MCM5, MCM6, MCM7, MCMBP, MCTP1, MCTS1, MDH2, MDN1, MDP1, MECR, MED14, MED31, MED6, MEF2A, MEMO1, MEPCE, METTL1, MFAP1, MFSD1, MGLL, MGST3, MIOS, MIPEP, MKLN1, MLH1, MLH3, MLST8, MMS19, MNAT1, MND1, MOB1A, MOB2, MOB4, MOCOS, MOCS1, MOCS3, MOGS, MON1A, MON2, MOV10, MPC1, MPC2, MPDU1, MPI, MPST, MPV17, MRE11, MRI1, MRPL1, MRPL12, MRPL13, MRPL15, MRPL2, MRPL3, MRPL34, MRPL4, MRPL46, MRPS14, MRPS5, MRRF, MRS2, MRTO4, MSH2, MSH3, MSH4, MSH5, MSH6, MSI2, MSMO1, MSRA, MSRB3, MT-ATP8, MTAP, MTFMT, MTFP1, MTG1, MTG2, MTHFD1, MTHFR, MTHFS, MTIF2, MTMR8, MTO1, MTOR, MTRF1, MUS81, MUTYH, MVD, MVK, MX2, MYB, MYEF2, MYH10, MYL9, MYO1F, MYO3B, MYO5B, MYO7B, N4BP2, NAA11, NAA15, NAA20, NAA25, NAA30, NAA40, NAA50, NACA, NADK, NAE1, NAGS, NALCN, NAP1L1, NAPA, NARS1, NARS2, NAT10, NAT9, NAXD, NAXE, NCAPG, NCBP1, NCBP2, NCEH1, NCF2, NCOR2, NCS1, NDC80, NDE1, NDOR1, NDUFA2, NDUFA6, NDUFA8, NDUFB9, NDUFS3, NEDD4, NEDD8, NEK2, NENF, NFS1, NFU1, NFX1, NFYA, NFYB, NFYC, NGDN, NHP2, NIFK, NIP7, NIPA2, NIPAL2, NIPBL, NIPSNAP2, NISCH, NIT1, NIT2, NKAP, NLE1, NMD3, NME2, NME6, NMNAT1, NMRAL1, NMRK1, NMT2, NOB1, NOC2L, NOC3L, NOC4L, NOL10, NOL6, NOL8, NOL9, NOM1, NOP10, NOP14, NOP2, NOP56, NOP58, NOP9, NOSIP, NOX1, NPC1, NPRL2, NRDE2, NSA2, NSD2, NSDHL, NSUN2, NSUN5, NTHL1, NUAK1, NUBP1, NUBP2, NUBPL, NUDC, NUDT12, NUDT15, NUDT19, NUDT2, NUDT5, NUDT7, NUP107, NUP62, NUP93, NUP98, NUTF2, NVL, OAT, OCRL, ODC1, OGDH, OGFRL1, OGG1, OGT, OLA1, OMA1, OPA3, OPLAH, ORC1, ORC4, ORMDL2, OSGEP, OTUB1, OTUD3, OVCA2, OXA1L, OXCT1, OXSR1, P4HB, PA2G4, PAAF1, PABPC5, PAF1, PAK1, PAK3, PALD1, PAN2, PAN3, PANK4, PAPSS1, PARK7, PARL, PARP12, PARP6, PASK, PBDC1, PBLD, PBRM1, PCBD2, PCBP3, PCCA, PCF11, PCID2, PCMT1, PCNA, PCSK5, PCSK7, PCSK9, PCYT1A, PDCD1, PDCD2, PDCD5, PDCD6, PDCL3, PDE4D, PDHA2, PDHB, PDHX, PDIA3, PDIA6, PDK1, PDP1, PDPK1, PDS5B, PDSS1, PDXK, PDXP, PEBP1, PECR, PELO, PEMT, PEPD, PES1, PEX1, PEX10, PEX11A, PEX12, PEX19, PEX5, PEX6, PEX7, PFAS, PFDN2, PFDN5, PFDN6, PFKL, PFN4, PGA3, PGA5, PGAM1, PGAM2, PGAP1, PGAP3, PGAP6, PGC, PGD, PGGHG, PGGT1B, PGK1, PGLS, PGM1, PGM2, PGM3, PGRMC1, PGS1, PHB1, PHB2, PHF12, PHF5A, PHGDH, PHLPP1, PI4KA, PI4KB, PIAS4, PIF1, PIGA, PIGB, PIGF, PIGG, PIGK, PIGL, PIGM, PIGN, PIGO, PIGP, PIGQ, PIGS, PIGU, PIGW, PIGZ, PIK3R4, PIKFYVE, PIN1, PIN4, PIR, PISD, PITHD1, PKM, PLAA, PLCD4, PLD2, PLK1, PLPBP, PLPP5, PLRG1, PLS3, PM20D2, PMM1, PMPCA, PMPCB, PMS2, PNKP, PNO1, PNP, PNPO, POFUT3, POLA1, POLA2, POLB, POLD1, POLD2, POLE, POLE2, POLG, POLH, POLK, POLL, POLM, POLR1H, POLR2A, POLR2H, POLR2I, POLR2L, POLR3B, POLR3C, POLR3K, POMP, POMT1, POMT2, PON1, POP1, POP4, POP5, POR, PPA1, PPAN, PPAT, PPCDC, PPCS, PPIB, PPID, PPIE, PPIF, PPIH, PPIL1, PPIL2, PPIL3, PPIL4, PPM1A, PPM1B, PPM1K, PPME1, PPOX, PPP1CB, PPP1R3A, PPP2CA, PPP4C, PPP5C, PPT1, PPTC7, PPWD1, PRDX2, PRDX5, PRDX6, PREB, PRELID1, PREP, PREX1, PRIM1, PRIM2, PRKAA2, PRKCB, PRKX, PRMT1, PRMT3, PRMT5, PRODH, PRPF19, PRPF3, PRPF31, PRPF4, PRPF6, PRPF8, PRPS1, PRPS2, PRSS1, PRUNE1, PRXL2C, PSAT1, PSD3, PSMA1, PSMA2, PSMA3, PSMA4, PSMA5, PSMA6, PSMA7, PSMB1, PSMB2, PSMB3, PSMB4, PSMB5, PSMB6, PSMB7, PSMB8, PSMC1, PSMC2, PSMC3, PSMC4, PSMC5, PSMC6, PSMD1, PSMD11, PSMD12, PSMD2, PSMD3, PSMD4, PSMD6, PSMD7, PSMD8, PSMD9, PSME4, PTGR1, PTGR2, PTGR3, PTGS2, PTPA, PTPN2, PTPN3, PTPRJ, PTRH2, PUDP, PUM2, PUS1, PUS3, PUS7, PWP1, PWP2, PXMP4, PXN, PYCR1, PYGL, QPCT, QPRT, QRSL1, R3HDML, RAB11A, RAB18, RAB1A, RAB22A, RAB2B, RAB4A, RAB5A, RAB5C, RAB6B, RAB7A, RAB8A, RAC1, RACK1, RAD1, RAD17, RAD21, RAD50, RAD51, RAD52, RAD54B, RAD9A, RAE1, RAN, RAP1B, RARS2, RASA1, RBBP4, RBBP5, RBBP6, RBM17, RBM18, RBM19, RBM22, RBM25, RBM28, RBM39, RBM42, RBM8A, RBMX2, RBX1, RCC1, RCC1L, RCC2, RCE1, RCL1, RDH11, RDH12, RDH16, REC8, RECQL, REEP4, REEP5, RER1, REV1, REV3L, REXO1, REXO2, REXO4, RFC1, RFC2, RFC3, RFC4, RFC5, RFK, RHEB, RHOA, RHOB, RHOC, RHOT1, RIC1, RIDA, RINT1, RIOK1, RIOK2, RMND1, RNF10, RNF113A, RNF13, RNF14, RNF40, RNGTT, RNMT, RNPS1, RPA1, RPA2, RPE, RPF1, RPF2, RPIA, RPL10, RPL11, RPL12, RPL13, RPL14, RPL15, RPL17, RPL18, RPL19, RPL21, RPL22, RPL23, RPL27, RPL29, RPL3, RPL30, RPL31, RPL32, RPL34, RPL35, RPL36, RPL36A, RPL37, RPL37A, RPL38, RPL39, RPL4, RPL5, RPL6, RPL7, RPL7A, RPL8, RPL9, RPLP0, RPLP1, RPLP2, RPN1, RPP21, RPS10, RPS11, RPS12, RPS13, RPS14, RPS15, RPS16, RPS17, RPS18, RPS19, RPS2, RPS20, RPS21, RPS23, RPS24, RPS25, RPS26, RPS27, RPS28, RPS29, RPS3, RPS3A, RPS4X, RPS5, RPS6, RPS7, RPS8, RPS9, RPSA, RPTOR, RRAGA, RRAGC, RRAS2, RRM1, RRM2, RRN3, RRP12, RRP1B, RRP36, RRP8, RRP9, RRS1, RTF1, RUMY4, RWDD2B, SAE1, SAP18, SAP30, SAR1B, SARAF, SARS2, SART1, SART3, SAT2, SBDS, SC5D, SCAMP1, SCAP, SCCPDH, SCFD1, SCO1, SCP2, SCYL1, SCYL2, SDAD1, SDHA, SDHAF2, SDHB, SDS, SEC11C, SEC13, SEC22B, SEC24B, SEC61A1, SEC62, SEC63, SEL1L, SELENOI, SELENOO, SENP1, SENP6, SET, SETD2, SETD4, SETD6, SETX, SF1, SF3A1, SF3A2, SF3A3, SF3B1, SF3B2, SF3B3, SF3B4, SF3B5, SF3B6, SFT2D2, SFXN5, SGK1, SGK2, SGPL1, SGPP2, SGTA, SGTB, SHMT2, SHPRH, SIL1, SIN3A, SIN3B, SIRT1, SIRT2, SIRT3, SIRT4, SKIC2, SKIC3, SKIC8, SKP1, SLC2A1, SLC34A1, SLC66A1, SLC66A2, SLMAP, SLU7, SLX1A, SMAP2, SMC1B, SMC2, SMC3, SMC4, SMC5, SMC6, SMPD1, SMPD2, SMURF1, SMYD3, SNAPC4, SND1, SNF8, SNIP1, SNRK, SNRPA, SNRPB, SNRPC, SNRPD1, SNRPE, SNRPF, SNRPG, SNRPN, SNU13, SNW1, SNX1, SNX13, SNX3, SNX30, SNX4, SNX8, SOD2, SORD, SORL1, SOS1, SP4, SPCS1, SPCS3, SPHK1, SPO11, SPTLC2, SQLE, SQOR, SRCAP, SRP54, SRP68, SRPK2, SRPRA, SRR, SRRM1, SRRM2, SRSF4, SRXN1, SSRP1, SSU72, STAG1, STAM, STIP1, STK16, STK24, STK25, STK26, STK32B, STK38, STK38L, STK4, STOM, STRAP, STRN3, STT3B, STX12, STX16, STX2, STX5, STX6, STYX, SUB1, SUCO, SUGCT, SUGT1, SUMO3, SUN3, SUOX, SUPT4H1, SURF1, SURF4, SV2B, SVOP, SYF2, SYMPK, SYNJ1, SYVN1, TADA2A, TAF1, TAF10, TAF11, TAF12, TAF13, TAF1L, TAF2, TAF5, TAF6, TAF9, TAMM41, TAPT1, TARS1, TAT, TBC1D2, TBCA, TBCB, TBCD, TBL1X, TBL3, TBP, TCEA1, TCF25, TCP1, TCP11, TDG, TDP1, TEAD3, TEAD4, TECR, TENT4B, TGFB1, TGS1, THADA, THG1L, THOC1, THOC2, THOC3, THOP1, THYN1, TIA1, TIGAR, TIMM10, TIMM22, TIMM44, TIMM9, TIPRL, TKFC, TKT, TM9SF2, TMCO4, TMED10, TMED2, TMED4, TMEM11, TMEM18, TMLHE, TMX1, TNPO1, TNPO3, TOM1, TOMM70, TOP1, TOP2B, TOP3A, TP53RK, TPI1, TPK1, TPR, TPT1, TPTE2, TRA2B, TRAPPC10, TREH, TRIT1, TRMT1, TRMT5, TRMT6, TRMU, TRPT1, TRRAP, TRUB1, TSC2, TSEN34, TSFM, TSG101, TSN, TSNAX, TSR1, TSR3, TSSK3, TSTD1, TTC1, TTC27, TTF2, TTI1, TUBA4A, TUBB3, TUBB4B, TUBB8, TUBG1, TUFM, TUSC3, TWF2, TXN, TXN2, TXNDC5, TXNL1, TXNL4A, TYMS, U2AF2, UAP1, UBA1, UBA2, UBA3, UBA52, UBB, UBC, UBE2A, UBE2C, UBE2G1, UBE2H, UBE2I, UBE2J1, UBE2K, UBE2M, UBE2N, UBE2O, UBE2V1, UBE2W, UBE3C, UBE4B, UBL5, UBLCP1, UBR2, UBR7, UCHL3, UCHL5, UCKL1, UFD1, UGCG, UGDH, UGGT2, UGP2, UHRF1, ULK2, UMPS, UNC50, UNG, UPF1, UPF2, UPRT, UQCC1, URB1, URM1, UROD, UROS, USO1, USP10, USP12, USP14, USP21, USP22, USP25, USP36, USP39, USP4, USP45, USP48, USP5, USP7, USP8, UTP11, UTP14C, UTP15, UTP18, UTP20, UTP23, UTP25, UTP4, UTY, UVRAG, UXS1, VAC14, VAMP4, VAMP7, VAPA, VARS1, VBP1, VCP, VDAC2, VPS11, VPS16, VPS18, VPS25, VPS26A, VPS28, VPS29, VPS33A, VPS35, VPS36, VPS39, VPS41, VPS45, VPS4B, VPS51, VPS52, VPS53, VPS54, VPS8, VTA1, VTI1A, VWA5A, VWA8, WARS1, WARS2, WDHD1, WDR1, WDR12, WDR18, WDR26, WDR3, WDR33, WDR36, WDR43, WDR44, WDR45, WDR46, WDR48, WDR5, WDR59, WDR7, WDR70, WDR75, WDR76, WDR82, WDR83, WDR89, WDTC1, WIPI2, WWOX, XAB2, XPA, XPC, XPO1, XPOT, XRCC3, XRCC6, XRN1, XRN2, XYLB, YARS1, YARS2, YBX1, YEATS4, YIF1B, YIPF1, YIPF2, YIPF5, YIPF6, YKT6, YOD1, YPEL1, YPEL2, YWHAE, ZBTB3, ZC3H3, ZMAT2, ZNF20, ZNF397, ZNF44, ZNF593, ZNF622, ZNF71, ZNG1B, ZPR1, ZSWIM7, ZUP1, ZW10
